Source: Rummagene, which extracts columns of genes from supplementary tables. Genes are given as human symbols even where the study used another organism, and not in the table's order.

Genes (254): A2M, ABCB6, ACLY, ACO2, ACP1, ADD1, ADD2, AHCY, AK1, AK9, ALAD, ALB, ALDH16A1, ALDH1A1, ALDOA, ANK1, ANXA1, ANXA7, AP1B1, AP2A1, APEH, APOA1, AQP1, ARF3, ARHGDIB, ATP1A1, ATP5F1B, AZU1, BCAM, BLVRA, BLVRB, BPGM, BPI, C3, CA1, CA2, CA3, CAMP, CAND1, CANX, CAPN1, CAPNS1, CAPZA1, CAPZB, CARHSP1, CAT, CBR1, CCT2, CCT3, CCT4, CCT5, CCT8, CD177, CD36, CD47, CD59, CDC42, CFL1, CHI3L1, CHMP6, CLTC, CORO1A, CS, CTSG, CYB5R3, DDI2, DDT, DEFA3, DMTN, DNPH1, DPP3, EEF2, EIF4A1, ELANE, ENDOD1, ENO1, EPB41, EPB42, EPX, ESD, F11R, FBXO7, FERMT3, FGA, FGB, FGG, FLOT1, FLOT2, FN3K, GAPDH, GCLC, GDI2, GFUS, GLIPR2, GNAQ, GNB1, GPD2, GSTO1, GYPC, HADHA, HBA2, HBB, HBD, HBG1, HBG2, HBQ1, HMBS, HNRNPAB, HP, HPRT1, HSP90AA1, HSP90AB1, HSPA1B, HSPA5, HSPA8, HSPB1, IDH2, ITGA2B, ITGAM, ITGB2, ITGB3, KEL, KMT2A, KPNB1, KRT1, KRT10, KRT14, KRT2, KRT5, KRT9, LAMP2, LCN2, LCP1, LDHA, LDHB, LIMS1, LMTK3, LTA4H, LTF, LXN, LYZ, MDH1, MDH2, MIF, MMP9, MNDA, MPDU1, MPO, MPP1, MYH9, MYL12A, NAP1L1, NAP1L4, NUTF2, ORM1, PADI4, PAFAH1B2, PAFAH1B3, PARK7, PARVB, PDCD6IP, PDIA3, PEBP1, PGD, PGK1, PGLS, PIP, PLG, PNP, PPIA, PPIB, PRDX1, PRDX2, PRDX6, PRPS1, PRTN3, PSMA2, PSMA4, PSMA5, PSMA7, PSMB2, PSMB6, PSMC6, PSMD2, PSMD5, PSMD9, PSME1, PSME2, PSMF1, PTGS1, PTPRC, RAB1B, RAB5B, RAD23A, RAN, RAP2B, RETN, RHAG, RMND5B, RNH1, RPL15, RTN4, S100A6, S100A8, S100A9, SELENBP1, SERPINA1, SERPINA3, SERPINB1, SKP1, SLC29A1, SLC2A1, SLC4A1, SNCA, SOD1, SOD2, SPTA1, SPTB, SRI, ST13, STOM, STX7, STXBP2, TALDO1, TF, TGM2, TKT, TLN1, TMOD1, TMX1, TPI1, TPM3, TPM4, TPP1, TTPA, TUBA1B, TUBB, TUBB1, TXN, UBA1, UBA52, UBE2N, USP14, USP5, VCL, VCP, VWF, XK, YWHAG, YWHAH, YWHAQ, YWHAZ, ZNF106, ZNF493
Column: mmc1.xlsx-Table_S6_CFC_SWATH-Alternative_name
Caption: Supplemental Table S1List of patients and CFC showing concentration of RBCs protein (μg/μl), hematocrit value, and subtype information.Supplemental Table S2. Summary of numbers of peptides identified from RBCs extracts from pools of cancer-free controls (CFC), M0, and M1 BC patients by shotgun.Supplemental Tables S3–S5. List of peptides of CFC, M0, or M1 pooled samples from shotgun analysis.Supplemental Table S6. Library of proteins identified by SWATH-MS in CFC samples.Supplemental Table S7. List of differentially expressed proteins by SWATH-MS.Supplemental Table S8. List of potential novel proteins identified by Swath-Ms or shotgun compared with reported RBCs and platelets databases

Genes (39): ACO2, AK9, AZU1, BPI, CAMP, CD177, CHI3L1, CORO1A, CS, EDEM1, EPX, GPD2, HNRNPCL4, HNRNPR, ITGB2, KMT2A, LCN2, LIMS1, LMTK3, MMP9, MNDA, MPO, NPM1, PADI4, PARVB, PRTN3, PTPRC, RACK1, RBMXL1, RETN, RMND5B, SOD2, TPP1, TTPA, TUBA1C, UAP1, UBE2NL, ZNF106, ZNF493
Column: mmc1.xlsx-Table_S8_Novel-Unnamed_2

Paper: PMC9713370
